Gene lists read by software from the paper's tables and supplementary files (Rummagene). Names were converted to human gene symbols, whatever the organism studied; row order is not kept.

Genes (8): TSC2, PDGFC, PHF21B, ENO4, FAT1, ITPRIPL1, NRG1, XYLB
Column: 41398_2017_34_MOESM1_ESM.docx-3-Genes
Caption: and assessment of the depression phenotype in GS:SFHS and UKB are provided in the **Supplementary Methods**  Supplementary materials

Genes (8): RASGEF1A, CLCC1, GRM7, NALCN, MAK, RNF19A, MS4A1, TRIM55
Column: 41398_2017_34_MOESM1_ESM.docx-5-Genes
Caption: and assessment of the depression phenotype in GS:SFHS and UKB are provided in the **Supplementary Methods**  Supplementary materials

Genes (9): DNAH6, HSPA4L, RSU1, CASP8AP2, CACNA2D1, TRAPPC9, RBMS3, DGKB, PLXNC1
Column: 41398_2017_34_MOESM1_ESM.docx-7-Genes
Caption: and assessment of the depression phenotype in GS:SFHS and UKB are provided in the **Supplementary Methods**  Supplementary materials

Genes (12): GLO1, PTPRG, PKLR, MS4A13, CASP4, GABRB1, UNC5C, RALYL, MRPL48, SYNPR, PKD1, CRTAP
Column: 41398_2017_34_MOESM1_ESM.docx-9-Genes
Caption: and assessment of the depression phenotype in GS:SFHS and UKB are provided in the **Supplementary Methods**  Supplementary materials

Paper: PMC5802463
